Source: Rummagene, which extracts columns of genes from supplementary tables. Genes are given as human symbols even where the study used another organism, and not in the table's order.

Genes (10): PHOSPHO2-KLHL23, BMP2, MUSTN1, FSBP, ARMCX5-GPRASP2, BGLAP, STIMATE-MUSTN1, KIAA0408, STIMATE, GAPDH
Column: JPI-77-e70039-s002.docx-0-Gene_name

Paper: PMC11894363
